Source: Rummagene, which extracts columns of genes from supplementary tables. Genes are given as human symbols even where the study used another organism, and not in the table's order.

Genes (13): XBP1 DERL3 CALR AEBP1 B2M MZB1 LGALS7 CD79A COL1A1 IGLL5 RPS11 SSR4 HLA-B
Column: 41598_2018_Article_27627.nxml--Ensembl_ID
Caption: highly up-regulated genes, as well as the three down-regulated genes are demonstrated in Table **1**  The most highly up- and down-regulated genes in inflamed regions of the gingival connective tissueIGLL5SSR4MZB1XBP1CD79AB2MDERL3RPS11HLA-BCALRLGALS7AEBP1COL1A1

Paper: PMC6008462
